Paper: PMC10565041
Gene lists read by software from the paper's tables and supplementary files (Rummagene). Names were converted to human gene symbols, whatever the organism studied; row order is not kept.

Column: DataSheet1.docx-0-Related_gene
Caption: Click here for additional data file
Genes (135): FZD7 MBOAT4 RREB1 ANK3 SDK1 KLHL8 NCAPD3 DPP10 SPDYA IQGAP1 ANKRD42 FUT8 SPMIP10 FGF20 SH3TC1 PHF21A ROBO1 ACTN2 USP40 NKTR EPB41 NR2C1 ZBTB9 IPO7 TTC8 RAB10 EPHB1 LATS2 TMED8 OPLAH EIF4A2 PCDHB1 MAP3K1 ONECUT1 COMP VARS1 KLF12 MAP3K7CL KLHL1 METTL15 ANXA6 XPNPEP1 MITF TBX3 ILRUN AFG2B TRMT9B PMPCA TACR1 UBAC2 PPP1R21 THAP5 ZNF688 ADGRE1 PTPN5 ARHGAP22 CREB3L2 TPO ADCY3 FKTN FGF12 C1orf162 ETV4 INPP5A TARS1 HSDL1 DOCK6 ZNF384 PIH1D1 PCYT1A CACNG4 ARHGAP21 SIRAL1 RMI1 MIPEP ROMO1 RAD50 PPHLN1 NAA15 PKNOX1 MAPK9 GRIN1 ZNF493 FOXRED1 RFXAP RAB3IP ADAMTS8 RPTOR HPCAL1 PCBP1 C2orf42 OSBPL5 TRIM44 GFM2 CFL2 OVCA2 NSD2 MEIS2 SKAP1 TLCD5 CACHD1 CDK6 SNX8 METTL4 SNAP29 SDCCAG8 AP1S2 FRG1 SMOC1 RFPL3 MLKL SFXN5 ZBTB20 LMX1A CACNA1G DOCK9 ZNF83 IMMT MRI1 THY1 FRMD3 SPTB NAALADL2 RBFOX3 NRAS HDIP1 MIB1 L3MBTL3 MORN1 TMEM135 SAMD12 SEC24D MTHFD1L CLTC NANP

Column: DataSheet1.docx-1-Related_gene
Caption: Click here for additional data file
Genes (153): SPIRE2 CDK6 RESF1 ATG14 ILRUN DNAJC15 SNX8 ONECUT1 PKNOX1 MLKL RAB8A CFAP300 ELMO1 TBCA MAD1L1 NT5DC1 PCBP1 CACNG4 ARHGAP21 CDYL CD302 RPTOR MRI1 KCNJ11 PDE7B HSDL1 SPTB MIB1 PRPF18 GSG1 OVCA2 TEAD1 NSD2 FRMD3 MATCAP2 TM7SF2 NKTR GIPR ZRANB1 PHF21A INPP5A NXN CXCL1 FSTL4 FN1 HDIP1 SPDYA MAN1A1 TMEM117 NUFIP1 SPHKAP NUMA1 WRAP73 SFXN5 SPIDR DCX ADCY3 PSMA1 RALYL DOCK6 FAM171A1 ORMDL2 SGMS1 DDX60 C1orf162 KLHL8 TBX3 GHR CCND1 AP1S2 PCSK5 SMARCE1 OXR1 WDR37 GRIN1 NAP1L1 CACHD1 MITF TNRC6A ACSM6 ACTN2 CHTF18 LMX1A JARID2 LATS2 PGM3 LIN52 CACNA1G TM2D3 RFX3 RNF13 ADAMTS8 CUX1 SH3TC1 COMP SMARCAD1 USP30 PIP4P1 KIAA1586 DLK1 GRK6 DNAJC9 GCLC KLHL1 CDH1 ANKS6 EXT1 MACO1 EPHB1 TTC32 FGF20 PALM2AKAP2 ZNF688 MORN1 SLC44A5 PPP1R21 EFNB1 OPLAH KBTBD3 ANK3 MOCS1 UBR3 TPD52 SMAD1 PCDHB1 NR2C1 CDIP1 ITPR2 DCBLD2 L3MBTL3 EPB41 COL4A6 AGBL2 ANXA6 ZNF384 TANC2 PCDHA4 DUSP28 VARS1 NANP SDK1 PRKD1 ZSCAN9 CPNE3 MIPEP USP40 OR7D4 BCKDHB KIFAP3 TMEM168 ADGRG2 BCL2L14 COPB2

Column: DataSheet1.docx-2-Gene_Name
Caption: Click here for additional data file
Genes (53): SFXN5 CACNA1G PPP1R21 AP1S2 PCBP1 MORN1 ANK3 PKNOX1 ILRUN NSD2 CACHD1 COMP RPTOR ZNF688 INPP5A GRIN1 CACNG4 VARS1 NR2C1 C1orf162 KLHL8 ONECUT1 SDK1 L3MBTL3 HDIP1 EPB41 MLKL ZNF384 FRMD3 PCDHB1 EPHB1 SPDYA ANXA6 USP40 KLHL1 ADAMTS8 ADCY3 SH3TC1 NKTR OPLAH FGF20 MRI1 ACTN2 SNX8 SPTB TBX3 LATS2 ARHGAP21 PHF21A DOCK6 NANP LMX1A MIPEP

Column: DataSheet1.docx-3-Unnamed_2
Caption: Click here for additional data file
Genes (11): DOCK9 TLCD5 TTC8 BCL2L14 KCNG3 PDE7B SPMIP10 LMX1A SMAD1 CUX1 TMEM135
